Paper: PMC11280362
Source: Rummagene, which extracts columns of genes from supplementary tables. Genes are given as human symbols even where the study used another organism, and not in the table's order.

Column: pathogens-13-00604.nxml-Table_2-Gene
Genes (5): CXCL8, IL13, IL4, IL5, IL6
